Paper: PMC10986174
Source: Rummagene, which extracts columns of genes from supplementary tables. Genes are given as human symbols even where the study used another organism, and not in the table's order.

Column: fgene-15-1278198.nxml-TABLE_1-Gene
Genes (34): ADSL, ALDH5A1, ARX, ATRX, CDKL5, CNTNAP2, CTNNB1, DDX3X, DYRK1A, EHMT1, FOLR1, FOXG1, GRIA3, GRIN2A, GRIN2B, HDAC8, IQSEC2, MBD5, MECP2, MEF2C, NGLY1, NRXN1, SATB2, SCN2A, SCN8A, SLC6A1, SLC9A6, SMC1A, STXBP1, TBL1XR1, TCF4, UBE3A, WDR45, ZEB2
